Source: Rummagene, which extracts columns of genes from supplementary tables. Genes are given as human symbols even where the study used another organism, and not in the table's order.

Genes (22): AKT1, AKT2, IGFBP1, IGFBP2, IGFBP3, IGFBP4, IGFBP5, IGFBP6, INS, INSR, IRS1, IRS2, IRS4, PDK1, PDK2, PDK3, PDK4, PIK3CA, PIK3CB, PIK3R1, PIK3R2, PIK3R3
Column: ebo-9-2013-001.pdf-9-IGF1

Genes (27): AKT1, AKT2, AKT3, FOXO1, FOXO3, FOXO4, IGF1, IGFBP1, IGFBP2, IGFBP3, IGFBP4, IGFBP5, IGFBP6, INS, INSR, IRS1, IRS2, IRS4, PDK1, PDK2, PDK3, PDK4, PIK3CA, PIK3CB, PIK3R1, PIK3R2, PIK3R3
Column: ebo-9-2013-001.nxml--Gene; EBO-9-2013-001-s001.xls-Additional_file_4-Gene; EBO-9-2013-001-s001.xls-Additional_file_6-Gene; EBO-9-2013-001-s001.xls-Additional_file_7-Gene; EBO-9-2013-001-s001.xls-Additional_file_8-Unnamed_0; and 1 more
Caption: selection in 27 gene orthologous groups in the broad level species, are shown in **Table 2**  Genes showing evidence of positively selected codonsIGF1IGFBP1IGFBP2IGFBP3IGFBP4IGFBP5IGFBP6INSINSRIRS1IRS2IRS4PIK3R1PIK3R2PIK3R3PIK3CAPIK3CBPDK1PDK2PDK3PDK4AKT1AKT2AKT3FOXO1FOXO3FOXO4

Paper: PMC3547545
